Paper: PMC12293710
Gene lists read by software from the paper's tables and supplementary files (Rummagene). Names were converted to human gene symbols, whatever the organism studied; row order is not kept.

Column: cimb-47-00504.nxml-Table_1-Gene_s
Genes (7): FXN, GCDH, MT-ATP6, PDHA1, POLG, SURF1, TYMP

Column: cimb-47-00504.nxml-Table_2-Gene_s
Genes (6): AGK, ATM, FMR1, MECP2, OTC, SERAC1

Column: cimb-47-00504.nxml-Table_3-Gene_s
Genes (7): ATP13A2, CP, DCAF17, FLT1, PANK2, PLA2G6, WDR45
